Paper: PMC7002467
Source: Rummagene, which extracts columns of genes from supplementary tables. Genes are given as human symbols even where the study used another organism, and not in the table's order.

Column: fcimb-10-00011.nxml--Isolates; Table_1.XLSX-Supplementary_Table_S4-Strain_name
Caption: (200 ng/5 μL/samples) was obtained from most of the clinical isolates and reference strains. **Table 2**  Summary of species identification among clinical isolatesREFERENCE STRAINSATCC 49619JNBP 05639JNBP 08070CCUG 49455CLINICAL ISOLATESS1S2S3S4S5S6S7S8S9S10S11S12S13S14S15S16S17S18S19S20S21S22S23S24S25S26S27S28S29S30S31
Genes (19): FAU, HTR1E, PSMD1, RPS13, RPS15, RPS16, RPS17, RPS18, RPS19, RPS20, RPS21, RPS23, RPS24, RPS25, RPS26, RPS27, RPS28, RPS29, RPS5
